Paper: PMC8445509
Gene lists read by software from the paper's tables and supplementary files (Rummagene). Names were converted to human gene symbols, whatever the organism studied; row order is not kept.

Column: v1.xml-Table_1-Substrates
Genes (7): ATG5, BBC3, HMGB1, MST1, NCOR1, RND3, TP53
